Source: Rummagene, which extracts columns of genes from supplementary tables. Genes are given as human symbols even where the study used another organism, and not in the table's order.

Genes (7): MT-ATP6, MT-CO1, MT-ND1, MT-ND2, MT-ND4, MT-ND5, MT-ND6
Column: ECE3-9-6821.nxml--Gene
Caption: of Clade 2/A shared valine, while the rest of Clade 2/A shared isoleucine (Table **5**)  Amino acid differences on positively selected codons among the woolly mammoth mitolineages as inferred by TreeSAAPClade ICND1ND2ND4ND5ND6Cyt bATP6COX1

Paper: PMC6662336
